Paper: PMC9511460
Gene lists read by software from the paper's tables and supplementary files (Rummagene). Names were converted to human gene symbols, whatever the organism studied; row order is not kept.

Column: 40684_2022_472_MOESM1_ESM.docx-0-Generator
Caption: Supplementary file1 (DOCX 1280 KB)
Genes (6): BAG6, C6orf47, CLIC1, GPANK1, MSH5, PRB3
